Gene lists read by software from the paper's tables and supplementary files (Rummagene). Names were converted to human gene symbols, whatever the organism studied; row order is not kept.

Genes (2080): A4GALT, AACS, AAR2, ABCA1, ABCC1, ABCE1, ABCF1, ABCF2, ABI1, ABL2, ABTB2, ACBD3, ACO1, ACOD1, ACOT9, ACOX3, ACSL1, ACSL3, ACSL4, ACSL5, ACTG1, ACTR3, ACVR1, ACVR1B, ACVR2A, ADA, ADAM17, ADAMDEC1, ADCY9, ADGRE2, ADIPOR1, ADIPOR2, ADM, ADNP2, ADORA2A, ADORA2B, ADPRS, ADRM1, ADSS2, ADTRP, AEBP2, AEN, AFDN, AFF4, AFG2B, AGAP6, AGFG1, AGO2, AGO3, AGRN, AHCTF1, AHR, AHSA1, AIFM2, AIMP2, AK4, AKIRIN1, AKIRIN2, AKR1B1, AKR1C1, AKT1S1, AKT3, ALAS1, ALCAM, ALG2, ALYREF, AMD1, AMMECR1L, AMPD3, ANAPC10, ANGPTL4, ANKLE2, ANKRD1, ANKRD12, ANKRD27, ANKRD28, ANKRD33B, ANKRD37, ANKRD54, ANXA5, ANXA7, AP1S2, AP1S3, APOL1, APOL2, APOL3, APOO, AQP9, ARAP2, ARC, ARCN1, AREG, ARF1, ARF4, ARF6, ARFGAP3, ARHGAP10, ARHGAP21, ARHGAP31, ARHGDIA, ARHGEF2, ARID2, ARID4B, ARID5A, ARID5B, ARL2BP, ARL4A, ARL5B, ARL6IP6, ARL8A, ARL8B, ARMC5, ARRDC3, ARRDC4, ARSB, ASAP1, ASAP2, ASB6, ASH1L, ASNS, ASNSD1, ASPH, ASXL1, ATAD3A, ATAD3B, ATF2, ATF3, ATF4, ATF5, ATF6, ATF7IP2, ATG101, ATL2, ATP11C, ATP13A3, ATP1A1, ATP1B1, ATP2A2, ATP2B1, ATP2C1, ATP6V1G1, ATXN1, AZIN1, B3GALT6, B3GNT5, B4GALT1, B4GALT4, B4GALT5, BAALC, BACC1, BACH1, BAG3, BAMBI, BANP, BASP1, BATF, BAZ1A, BCAR3, BCAT1, BCCIP, BCL10, BCL11A, BCL2, BCL2A1, BCL2L1, BCL2L11, BCL3, BCL6, BCL9L, BCORL1, BDP1, BEST1, BET1, BHLHE40, BID, BIRC2, BIRC3, BLVRA, BMAL2, BMP1, BNIP1, BNIP3, BOD1, BOLA2B, BOP1, BRAF, BRD1, BRD2, BRD4, BRIX1, BRMS1L, BRPF3, BTAF1, BTBD19, BTBD7, BTF3, BTG1, BTG2, BTG3, BUB3, BYSL, BZW1, BZW2, C11orf96, C17orf58, C1QTNF1, C1orf122, C1orf159, C1orf198, C1orf216, C3orf38, C5AR1, C5orf15, C8orf33, C8orf76, CADM1, CALU, CAMK1G, CAMKK2, CAMSAP2, CAMTA1, CANT1, CAPN15, CAPN2, CARD16, CASP1, CASP4, CASP7, CASZ1, CBLL1, CBR3, CCDC50, CCDC59, CCDC71L, CCDC82, CCDC86, CCDC9, CCDC93, CCL1, CCL15, CCL18, CCL19, CCL2, CCL20, CCL22, CCL23, CCL24, CCL3, CCL3L1, CCL3L3, CCL4, CCL4L1, CCL4L2, CCL5, CCL7, CCL8, CCNA1, CCNC, CCND1, CCNJ, CCNK, CCNL1, CCNT1, CCNT2, CCNYL1, CCR5, CCR7, CCRL2, CCSER2, CCT2, CCT3, CCT4, CCT5, CCT6A, CD274, CD38, CD40, CD44, CD48, CD55, CD58, CD80, CD82, CD83, CDC37, CDC37L1, CDC42, CDC42EP2, CDC42EP3, CDC42EP4, CDC42SE1, CDC42SE2, CDC73, CDCA4, CDK12, CDK16, CDK17, CDK4, CDK5RAP2, CDK6, CDK7, CDKN1A, CDKN2B, CDV3, CDYL, CDYL2, CEBPB, CEBPZ, CELF1, CEMIP2, CEP135, CEP170, CEP170B, CEP20, CEP85L, CERS4, CFB, CFLAR, CGAS, CHD1, CHD4, CHERP, CHIC2, CHM, CHMP1B, CHMP2B, CHMP4B, CHORDC1, CHRAC1, CHST2, CHST7, CHUK, CIAPIN1, CISH, CKAP4, CKB, CKS2, CLASP2, CLCF1, CLDND1, CLEC4D, CLEC4E, CLEC5A, CLIC1, CLIC2, CLIC4, CLINT1, CLIP2, CLK3, CMTM6, CNNM4, CNOT4, CNTLN, COA6, COA7, COG3, COL5A3, COL6A1, COL6A2, COMMD1, COP1, COPS2, COQ10B, COX17, COXFA4L3, CPEB2, CPEB4, CPM, CPNE8, CPSF6, CPSF7, CRAMP1, CRCP, CREB5, CREM, CRIM1, CRK, CRY1, CS, CSF1, CSF2, CSF2RA, CSF3, CSKMT, CSNK1A1, CSNK1G1, CSNK1G3, CSNK2A2, CSRNP1, CSRNP2, CTNNA1, CTNNB1, CTPS1, CUL1, CUL4A, CUX1, CWC25, CWF19L1, CXCL1, CXCL10, CXCL2, CXCL3, CXCL5, CXCL6, CXCL8, CYB5A, CYB5D1, CYB5R3, CYCS, CYLD, CYP20A1, CYP27B1, CYP51A1, CYP7B1, CYRIA, CYTH2, CYTH3, CYTIP, DAXX, DCAF1, DCAF13, DCUN1D1, DCUN1D3, DCUN1D5, DDA1, DDIT3, DDIT4, DDR1, DDX10, DDX18, DDX21, DDX31, DDX39A, DDX3X, DDX3Y, DDX47, DDX5, DDX50, DDX56, DDX59, DDX60L, DEK, DENND4A, DENND5A, DERL1, DESI1, DESI2, DGAT2, DGCR8, DGKH, DHX15, DHX33, DHX34, DHX36, DHX37, DIABLO, DIMT1, DIS3, DKC1, DLD, DLGAP4, DLL4, DMWD, DNAAF1, DNAJA1, DNAJA4, DNAJB1, DNAJB11, DNAJB4, DNAJB5, DNAJB6, DNAJB9, DNAJC2, DNAJC25, DNAJC3, DNAJC8, DNM1L, DNPEP, DNTTIP2, DOCK4, DOCK7, DOHH, DOLK, DOT1L, DPH1, DPH2, DPH3, DPM1, DPYSL3, DRAM1, DSE, DTX2, DTX4, DUS3L, DUSP1, DUSP10, DUSP16, DUSP2, DUSP4, DUSP5, DUSP6, DUSP8, DVL1, DVL3, DYNC1H1, DYNC1I2, DYNLT3, DYNLT4, DYRK3, E2F3, E2F4, E2F6, EAF1, EBI3, EBNA1BP2, ECE1, ECPAS, EDEM1, EDN1, EEF1AKMT3, EEIG2, EFHD2, EFR3A, EGR1, EGR2, EGR3, EHD1, EIF1, EIF1AX, EIF1B, EIF2A, EIF2AK3, EIF2S1, EIF2S2, EIF3A, EIF3B, EIF3J, EIF3M, EIF4A1, EIF4A3, EIF4E, EIF4ENIF1, EIF4G1, EIF4G2, EIF5, EIF5A, EIF5B, ELAVL1, ELF4, ELL, ELL2, ELOA, ELOVL5, ELOVL7, EMD, EML4, EMP3, ENC1, ENO1, ENTPD7, EOGT, EPB41L3, EPG5, EPM2AIP1, EPOP, ERBIN, EREG, ERICH1, ERN1, ERO1B, ERP44, ERRFI1, ESF1, ETF1, ETS2, ETV3, ETV5, ETV6, EWSR1, EXOC5, EXOSC2, EXOSC6, EYA3, EZH2, EZR, F3, FADS3, FAIM, FAM107B, FAM133B, FAM177A1, FAM193A, FAM20B, FAM219A, FAM241A, FAM53C, FAR1, FARP2, FARSB, FASN, FASTKD2, FASTKD5, FBRS, FBXL12, FBXL19, FBXL5, FBXO30, FBXO42, FBXW7, FCAMR, FCAR, FCGR2A, FCHSD2, FERMT2, FERMT3, FGFRL1, FH, FHIP1B, FHOD1, FICD, FJX1, FKBP4, FKBP5, FKRP, FKTN, FLCN, FLT1, FLVCR2, FMN1, FMNL1, FMNL2, FMNL3, FNBP1, FNBP4, FNDC3B, FNIP2, FOSB, FOSL1, FOSL2, FOXO3, FOXP1, FPR1, FPR2, FRY, FSCN1, FSD1L, FSTL3, FTH1, FUBP1, FUNDC2, FUS, FUT4, FZD1, G0S2, G3BP1, GAB2, GABBR1, GABPB1, GADD45A, GADD45B, GADD45G, GAR1, GART, GBE1, GBP1, GBP2, GBP3, GBP4, GBP5, GCH1, GCLM, GDI1, GEM, GEMIN4, GFPT1, GFPT2, GJB2, GK, GLA, GLRX, GLRX3, GLS, GLTP, GMEB1, GMEB2, GMPPB, GNA12, GNA13, GNA15, GNAI3, GNB1, GNE, GNL2, GNL3, GOLGA3, GOLGA4, GOLGA7, GOLT1B, GORASP2, GOSR2, GPAT4, GPATCH4, GPBP1, GPC1, GPD2, GPR132, GPR137B, GPR157, GPR183, GPR35, GPR84, GPSM1, GRAMD1A, GRAMD2B, GRINA, GRPEL1, GRWD1, GSAP, GSDME, GSPT1, GSR, GSTM3, GTF2A1, GTF2B, GTPBP1, GTPBP2, GTPBP4, GYPC, H2AC19, H2AX, H3-3B, HAPSTR1, HAUS2, HBEGF, HCAR2, HCAR3, HCFC2, HCK, HDAC9, HDGF, HDIP1, HEATR1, HES1, HES4, HEXIM1, HEY1, HGS, HIF1A, HIGD1A, HILPDA, HIP1, HIPK3, HIVEP1, HIVEP2, HIVEP3, HK2, HLA-DRA, HLA-F, HLX, HMBOX1, HMGCR, HMGCS1, HMOX1, HNRNPA0, HNRNPA1, HNRNPA2B1, HNRNPA3, HNRNPAB, HNRNPC, HNRNPF, HNRNPH1, HNRNPH2, HNRNPH3, HNRNPK, HNRNPM, HNRNPR, HNRNPU, HPRT1, HS3ST3A1, HS3ST3B1, HSD11B1, HSD17B7, HSP90AA1, HSP90AB1, HSPA13, HSPA1A, HSPA1B, HSPA5, HSPA6, HSPA8, HSPA9, HSPD1, HSPE1, HSPH1, HUWE1, HYCC1, HYOU1, IBTK, ICAM1, ICE1, ICOSLG, ID2, IDH3A, IDI1, IDO1, IER3, IER3IP1, IER5, IFNGR2, IFRD1, IFRD2, IGFBP4, IGSF8, IL10, IL12B, IL15, IL15RA, IL18, IL1A, IL1B, IL1R1, IL1RN, IL23A, IL27, IL2RA, IL36G, IL3RA, IL4I1, IL4R, IL6, IL6R, IL6ST, IL7, IL7R, ILF2, ILF3, ILKAP, IMPA1, INF2, ING3, INHBA, INO80, INO80C, INPP1, INPP5E, INSIG1, INSIG2, INTS6, IPO4, IPO5, IPO7, IPPK, IQGAP1, IRAK2, IRAK3, IRF1, IRF7, IRF8, IRGQ, ISG20L2, ISOC1, ITGA1, ITGA6, ITGAV, ITGB8, ITPRIP, IVNS1ABP, IWS1, JAG1, JAK1, JAK3, JARID2, JMJD4, JMJD6, JOSD1, JUN, JUNB, KANK1, KAT6A, KATNA1, KATNBL1, KBTBD8, KCNA3, KCNE1, KCNJ2, KCNK5, KCNN4, KCTD10, KCTD7, KDELR2, KDM1A, KDM6A, KDM6B, KDM7A, KEAP1, KHDRBS1, KHSRP, KIAA0232, KIAA1191, KIF1B, KIF5B, KITLG, KLC2, KLF10, KLF5, KLF6, KLHL12, KLHL21, KLHL28, KLHL5, KLHL9, KMO, KMT5A, KPNA1, KPNA2, KPNA4, KPNB1, KRAS, KRR1, KTN1, KYNU, LAMB3, LAMP3, LAMTOR3, LANCL2, LARP1, LARP1B, LARP4, LARS1, LCOR, LCP2, LDHA, LDLR, LETM1, LHFPL2, LIF, LIG3, LIG4, LILRA5, LILRB4, LIMK2, LITAF, LMNB2, LONRF1, LPAR1, LPCAT1, LPGAT1, LPIN1, LRCH1, LRP12, LRP8, LRRC3, LRRC32, LRRC40, LRRC41, LRRC42, LRRC59, LRRC8B, LRRFIP2, LSS, LTV1, LUC7L, LY6K, LYAR, LYN, LYRM4, LYST, MACF1, MAFF, MAFG, MAFK, MAGOH, MAGT1, MAK16, MAML2, MAMLD1, MANF, MAP1LC3A, MAP2K3, MAP3K4, MAP3K5, MAP3K8, MAP4, MAP4K4, MAP4K5, MAPK1IP1L, MAPK6, MAPK7, MAPK8, MAPKAPK2, MAPKAPK5, MAPKBP1, MAPRE1, MARCKS, MARCKSL1, MARK3, MARS2, MAT2A, MATR3, MB21D2, MCL1, MCOLN2, MCTP1, MDFIC, MDM2, ME1, MEAK7, MED1, MED10, MED13, MED13L, MED15, MED17, MED26, MED27, MEMO1, MEPCE, MET, METAP2, METRNL, METTL1, METTL2A, METTL2B, MEX3C, MFHAS1, MFSD2A, MGAT2, MGAT5, MGLL, MIB1, MICAL3, MICALL1, MICALL2, MIER1, MIER3, MIMS1, MINDY3, MIOS, MIS12, MLH1, MLLT6, MMD, MMP1, MMP10, MMP14, MMP19, MMP7, MNMIP1, MOB1B, MOB2, MOB3C, MOB4, MORC3, MORF4L2, MPHOSPH10, MPHOSPH6, MPZL1, MRAS, MREG, MRNIP, MRPL32, MRPL36, MRPS17, MSANTD3, MSC, MSMO1, MSN, MSTO1, MT1E, MT1X, MT2A, MTF1, MTHFD1L, MTHFD2, MTHFD2L, MTMR14, MTMR9, MTPAP, MTRF1L, MTRR, MTSS1, MVD, MVK, MXD1, MYBBP1A, MYC, MYO1B, MYO1C, MYO1G, N4BP1, N4BP2L1, NAA15, NAA25, NAA50, NAB1, NABP1, NAF1, NAMPT, NAT10, NAV1, NAV2, NBL1, NBN, NBPF11, NBPF14, NBPF9, NCBP2, NCDN, NCF2, NCK2, NCOA4, NCOA5, NCOR2, NCR3LG1, NCS1, NDE1, NDEL1, NDST2, NDUFA6, NDUFAF4, NECTIN2, NEDD4, NEDD4L, NEDD9, NEMP1, NETO2, NEU3, NFAT5, NFATC1, NFE2L2, NFIL3, NFKB1, NFKB2, NFKBIA, NFKBIB, NFKBID, NFKBIE, NFKBIZ, NFYA, NGDN, NIBAN1, NIFK, NINJ1, NIP7, NIPA2, NIPAL4, NLN, NME1, NME2, NMT2, NOB1, NOC3L, NOC4L, NOCT, NOL10, NOL11, NOL6, NOLC1, NOM1, NOP14, NOP16, NOP2, NOP56, NOP58, NOTCH3, NPC1, NPIPB3, NPLOC4, NPM1, NPTN, NQO1, NR3C1, NR4A1, NR4A2, NR4A3, NRAS, NRIP3, NRP1, NRP2, NSMAF, NSMF, NSUN2, NSUN3, NSUN4, NUB1, NUCLEOLIN, NUDCD1, NUDT4, NUMB, NUP153, NUP188, NUP205, NUP35, NUP54, NUP58, NUP88, NUP93, NUP98, NUS1, NXF1, NXT1, NXT2, OCSTAMP, OGFOD1, OGFRL1, OLA1, OLFM2, OLR1, OPN3, OPTN, ORAI1, ORMDL2, OSBP, OSER1, OSGIN1, OSGIN2, OSM, OSTC, OTUD1, OTUD4, OXSR1, P2RX4, P2RX7, P4HA1, PA2G4, PAG1, PAICS, PAK1IP1, PAK2, PALLD, PALM2AKAP2, PANK3, PANX1, PAPSS2, PARP12, PARP14, PATL1, PAXIP1, PBX4, PCGF3, PCGF5, PCID2, PCSK5, PDCD10, PDCD11, PDCD5, PDE12, PDE4B, PDE4DIP, PDE7A, PDGFB, PDHX, PDIA3, PDIA5, PDK1, PDLIM5, PDPN, PDSS1, PDZD8, PEA15, PEAK1, PEDS1, PELI1, PELO, PES1, PFDN2, PFKFB3, PFKP, PGD, PGM3, PHACTR1, PHACTR2, PHF11, PHF19, PHF20, PHF5A, PHLDA2, PHLDB1, PHLPP2, PHRF1, PI4K2B, PID1, PIGA, PIGV, PIGW, PIK3AP1, PIK3R5, PIKFYVE, PILRA, PIM1, PIM2, PIM3, PINX1, PIP5K1A, PISD, PITPNA, PITPNB, PITRM1, PKIG, PKNOX1, PLA2G4A, PLA2G7, PLAA, PLAGL1, PLAGL2, PLAUR, PLCB3, PLD1, PLEK, PLEKHF2, PLEKHG2, PLEKHM3, PLK2, PLK3, PLPP1, PLPP3, PLSCR1, PLXNA1, PLXNA3, PMAIP1, PMEPA1, PMM2, PNO1, PNP, PNPLA8, PNPT1, PNRC1, PNRC2, POGLUT1, POLD2, POLR1A, POLR1B, POLR1C, POLR1F, POLR2D, POLR3C, POLR3D, POLR3E, POM121, POMP, POP1, POR, POU2F2, PPA1, PPAN, PPIF, PPIL1, PPP1R10, PPP1R12A, PPP1R15A, PPP1R15B, PPP1R18, PPP1R2, PPP2CA, PPP2CB, PPP2R1B, PPP3CC, PPP4R1, PPP4R2, PPP6R3, PPRC1, PPTC7, PQBP1, PRCC, PRDM1, PRDM2, PRDX1, PRELID3B, PRKAG2, PRKCD, PRMT1, PRMT5, PRNP, PRP4K, PRPF3, PRPF39, PRPF4, PRPF40A, PRRC2A, PRRC2C, PRXL2C, PSD3, PSEN1, PSMA1, PSMA2, PSMA3, PSMA4, PSMA5, PSMA6, PSMB4, PSMC1, PSMC4, PSMD1, PSMD11, PSMD12, PSMD14, PSMD5, PSMD7, PSME2, PSME3, PSPC1, PSTPIP2, PTBP1, PTGER2, PTGER4, PTGIR, PTGS2, PTK2B, PTP4A1, PTPN1, PTPN12, PTPN2, PTPRE, PTPRJ, PTRH2, PTTG1, PTX3, PUF60, PUM3, PURB, PUS1, PUS7, PVR, PWP1, PWP2, PXDC1, PXK, PYROXD1, QTRT2, R3HDM4, RAB10, RAB12, RAB18, RAB1A, RAB21, RAB22A, RAB33A, RAB35, RAB39A, RAB5A, RAB8B, RABGEF1, RABGGTB, RABL3, RAD21, RAE1, RALGAPA1, RALGAPA2, RALGDS, RAN, RANBP1, RAP1B, RAP2C, RAPGEF2, RAPGEF6, RAPH1, RARRES1, RASA2, RASA4B, RASGEF1B, RASGRP1, RASL11A, RASSF4, RASSF5, RBBP8, RBM12, RBM14, RBM14-RBM4, RBM15, RBM17, RBM19, RBM25, RBM27, RBM28, RBM3, RBM4, RBM47, RBM7, RBM8A, RBMX, RBMXL1, RC3H1, RC3H2, RCAN1, RCN1, RDX, REL, RELA, RELB, REXO1, RFFL, RFTN1, RGL1, RGS1, RHBDF2, RHCG, RHEB, RHOB, RHOBTB3, RHOF, RHOG, RHOQ, RHOU, RIF1, RILPL2, RIMKLB, RIMOC1, RIOK1, RIPK2, RIT1, RLF, RND3, RNF11, RNF115, RNF138, RNF144B, RNF145, RNF19A, RNF19B, RNF2, RNPS1, ROCK2, RP2, RPF2, RPIA, RPL21, RPL22L1, RPL36AL, RPL7L1, RPP40, RPS6KA3, RPS6KC1, RPUSD4, RRAD, RRAS2, RRN3, RRP1, RRP12, RRP7A, RRP9, RRS1, RSL24D1, RSPRY1, RSRC2, RTL6, RTN2, RUFY3, RUNX1, RUSC2, RYBP, SACK1G, SACK1H, SAMD4B, SAMD8, SAMD9L, SAMSN1, SAMTOR, SAP30BP, SAR1A, SAT1, SAV1, SBDS, SBNO1, SBNO2, SC5D, SCAF4, SCAF8, SCARF1, SCML1, SCN1B, SCYL2, SDC4, SDCBP, SDE2, SDF2L1, SDF4, SEC13, SEC23B, SEC24A, SEC31A, SEC61A1, SEC61B, SEC61G, SEH1L, SELENOI, SELENOS, SEMA3C, SENP5, SERF1B, SERPINB2, SERPINB8, SERPINB9, SERPINE1, SERPINE2, SERTAD1, SESN2, SESTD1, SET, SETD5, SF1, SF3B3, SF3B4, SFMBT1, SFPQ, SGK1, SGMS1, SGMS2, SGPP2, SGTB, SH3BP5, SH3PXD2B, SHF, SHOC2, SIAH2, SIGLEC9, SIK1, SIK3, SINHCAF, SIPA1L1, SIRPA, SKIL, SLAMF1, SLAMF7, SLC11A2, SLC16A1, SLC16A6, SLC19A2, SLC1A2, SLC1A3, SLC25A13, SLC25A25, SLC25A28, SLC25A32, SLC25A33, SLC25A37, SLC25A44, SLC2A1, SLC2A3, SLC2A6, SLC30A5, SLC30A7, SLC35F5, SLC36A4, SLC39A14, SLC39A6, SLC39A8, SLC3A2, SLC41A2, SLC43A2, SLC43A3, SLC52A2, SLC71A1, SLC7A1, SLC7A11, SLC7A5, SLCO3A1, SLCO4A1, SLFN5, SMAD7, SMG1, SMG7, SMG9, SMIM12, SMIM13, SMN1, SMN2, SMNDC1, SMS, SMURF1, SNIP1, SNN, SNRPB, SNRPB2, SNRPD1, SNRPE, SNRPF, SNRPG, SNX10, SNX16, SNX8, SNX9, SOCS1, SOCS3, SOCS4, SOD1, SOD2, SOX4, SPAG9, SPATA13, SPCS2, SPEN, SPHK1, SPPL2A, SPRED2, SPRING1, SPTY2D1, SQLE, SQOR, SQSTM1, SRC, SREBF1, SRF, SRFBP1, SRGAP1, SRGN, SRI, SRP19, SRP54, SRP68, SRP72, SRPK1, SRPRB, SRRT, SRSF1, SRSF10, SRSF2, SRSF3, SRSF5, SRSF6, SRSF7, SRXN1, SS18, SSBP1, ST3GAL1, ST3GAL2, ST3GAL4, ST8SIA4, STAG1, STARD3NL, STARD4, STARD8, STAT2, STAT3, STAT4, STAT5A, STBD1, STEAP3, STK17A, STK17B, STK26, STK3, STK40, STRAP, STRN3, STX11, STX12, STX3, STX4, STX5, SUB1, SUPV3L1, SURF4, SUSD6, SVIL, SYNCRIP, SYNE3, SZRD1, TAB2, TAB3, TAF13, TAF1D, TAF2, TAF5L, TAF9, TAGAP, TALDO1, TAMALIN, TANK, TAOK3, TAP1, TAP2, TARS1, TASOR2, TBC1D10A, TBC1D12, TBC1D22B, TBC1D7, TBC1D9, TBCA, TBK1, TCEAL9, TCERG1, TCF7L2, TCP1, TDG, TDP2, TDRD7, TENT2, TENT4A, TES, TET2, TEX10, TEX30, TFB2M, TFDP1, TFE3, TFEC, TFG, TFPI, TFPI2, TGFA, TGS1, THAP1, THAP12, THAP2, THBS1, THOC6, TICAM1, TIFA, TIGD5, TIMM17A, TIMM22, TIMM23, TIMM23B, TIMM9, TIMP1, TIPRL, TJP2, TLCD3A, TLE1, TLE4, TLK2, TLNRD1, TLR1, TLR2, TM4SF1, TMA16, TMCC2, TMED2, TMEM106A, TMEM132A, TMEM138, TMEM165, TMEM170A, TMEM185B, TMEM217, TMEM263, TMEM39A, TMEM41B, TMEM63B, TMEM64, TMEM88, TMOD3, TMPO, TNC, TNF, TNFAIP1, TNFAIP2, TNFAIP3, TNFAIP6, TNFAIP8, TNFRSF10A, TNFRSF10B, TNFRSF18, TNFRSF4, TNFRSF9, TNFSF15, TNFSF8, TNFSF9, TNIK, TNIP1, TNIP2, TNIP3, TNPO2, TNS1, TOE1, TOMM34, TOMM5, TOMM70, TOP1, TOPORS, TP53BP2, TP53INP2, TP53RK, TPD52, TPM4, TPST1, TRA2A, TRA2B, TRAF1, TRAF2, TRAF3, TRAF3IP2, TRAF4, TREM1, TRIB1, TRIM16, TRIM21, TRIM24, TRIM36, TRIM56, TRIP10, TRIP12, TRMT10C, TRMT5, TRMT6, TRMT61A, TRNT1, TSC22D1, TSC22D2, TSLP, TSPAN33, TSR1, TTC4, TTLL4, TTYH2, TUBA1C, TUBB, TUBB2A, TUBB4B, TUBB6, TUT1, TVP23B, TWF1, TXN, TXNDC5, TXNDC9, TXNL1, TXNL4B, TXNRD1, U2AF1, UAP1, UBA2, UBA6, UBALD2, UBAP1, UBAP2, UBB, UBC, UBE2A, UBE2B, UBE2D1, UBE2D2, UBE2E1, UBE2E2, UBE2H, UBE2J1, UBE2J2, UBE2N, UBE2S, UBE2Z, UBE3A, UBE3C, UBIAD1, UBP1, UBQLN4, UBR4, UBTD2, UBXN2A, UBXN4, UCK2, UFM1, UGCG, UGDH, ULK2, UMPS, UNKL, UPF3B, UPP1, UQCC4, URB1, URB2, URGCP, USO1, USP10, USP12, USP14, USP16, USP24, USP36, USP7, UTP11, UTP14A, UTP15, UTP23, UTP25, UTP3, UTP4, UXS1, UXT, VASP, VAV1, VBP1, VCP, VCPKMT, VDAC1, VEGFA, VIM, VNN1, VOPP1, VPS37A, VPS37C, VRK2, WAPL, WBP4, WDR3, WDR4, WDR43, WDR47, WDR75, WDR89, WHR1, WIZ, WNT5A, WSB1, WSB2, WTAP, XBP1, XIAP, XIRP1, XPO5, YBX3, YIPF6, YJU2, YME1L1, YPEL5, YRDC, YTHDF1, YWHAE, YWHAG, YWHAQ, ZBED4, ZBTB10, ZBTB17, ZBTB35, ZBTB38, ZBTB43, ZBTB46, ZC3H12A, ZC3H12C, ZC3H15, ZC3H18, ZC3H7A, ZC3H7B, ZCCHC7, ZDHHC6, ZDHHC9, ZFAND2A, ZFAND3, ZFP36, ZFR, ZFX, ZFY, ZFYVE16, ZHX1, ZHX2, ZMIZ2, ZMYND19, ZNF121, ZNF140, ZNF143, ZNF146, ZNF189, ZNF202, ZNF207, ZNF267, ZNF274, ZNF277, ZNF281, ZNF326, ZNF335, ZNF513, ZNF518B, ZNF562, ZNF586, ZNF593, ZNF598, ZNF644, ZNF654, ZNF655, ZNF697, ZNF746, ZNF800, ZNFX1, ZNRF1, ZNRF2, ZPR1, ZSWIM4, ZSWIM8, ZUP1
Column: mmc2.xlsx-induced_by_Mtb_in_RPMI_or_BG_me-Associated_Gene_Name

Paper: PMC7242907 (part 2 of 3)
